Gene lists read by software from the paper's tables and supplementary files (Rummagene). Names were converted to human gene symbols, whatever the organism studied; row order is not kept.

Genes (7): CDC20, CDKN2A, CTSV, FOXM1, KRT23, MAGEA6, S100A9
Column: cancers-13-05931.nxml--Gene; cancers-13-05931.nxml--Ensemble_Gene_ID
Caption: subset of seven genes, which include CDKN2A, CDC20, CTSV, FOXM1, KRT23, MAGEA6, and S100A9 (**Table 2**)  Functional role and general information of the seven gene subset in bladder cancerENSG00000147889ENSG00000117399ENSG00000136943ENSG00000111206ENSG00000197172ENSG00000108244ENSG00000163220

Paper: PMC8656554
